Source: Rummagene, which extracts columns of genes from supplementary tables. Genes are given as human symbols even where the study used another organism, and not in the table's order.

Genes (36): ACADVL, ALG10B, ANKRD33, ARHGEF15, CHRNE, COL2A1, DNAJC22, DRC2, EIF4B, ESPL1, ITGA7, KDM6B, KMT2D, LYZ, MYBBP1A, MYH13, MYO1A, NELL2, NEURL4, NLRP1, P2RX5, PELP1, PER1, PFAS, PTPRB, SHPK, STAT2, TAMALIN, TEKT1, TIMELESS, TROAP, TRPV3, USP43, USP6, WNT10B, ZZEF1
Column: v1.xml-Table_2-Gene

Paper: PMC10177627
